Source: Rummagene, which extracts columns of genes from supplementary tables. Genes are given as human symbols even where the study used another organism, and not in the table's order.

Genes (2131): AAGAB, AAMP, AAR2, AARS2, AASDHPPT, AASS, ABCF1, ABCF2, ABCF3, ABHD10, ABHD11, ABI1, ABI2, ABL2, ABLIM1, ABRAXAS2, ACACA, ACAD9, ACADM, ACADSB, ACLY, ACO1, ACO2, ACOT8, ACOT9, ACSF3, ACSS1, ACSS2, ACTMAP, ACTN1, ACTN4, ACTR1A, ACTR2, ACTR3, ACTR8, ACYP1, ADAR, ADD1, ADD2, ADD3, ADISSP, ADK, ADNP, ADSL, AFDN, AGAP1, AGAP3, AGFG1, AGL, AGO2, AGTPBP1, AHCY, AHCYL2, AIMP2, AIP, AK3, AKR7A2, ALAD, ALDH16A1, ALDH18A1, ALDH1B1, ALDH1L2, ALDH4A1, ALDH6A1, ALDOA, ALDOC, ALKBH3, ALKBH5, ALYREF, AMDHD2, AMOT, AMPD2, ANK2, ANK3, ANKFY1, ANKHD1, ANKLE2, ANKRD16, ANKRD17, ANKRD39, ANKRD54, ANKS1A, ANKZF1, ANLN, ANP32E, ANXA11, ANXA5, ANXA6, AP1B1, AP1G2, AP1M1, AP2A1, AP2A2, AP2B1, AP2M1, AP2S1, AP3B1, AP3D1, AP3M1, AP3S1, APAF1, APBB1, API5, ARAF, ARAP1, ARCN1, ARFGAP2, ARFIP1, ARFIP2, ARG2, ARHGAP12, ARHGAP17, ARHGAP35, ARHGAP5, ARHGEF1, ARHGEF12, ARHGEF2, ARHGEF7, ARID1A, ARIH1, ARIH2, ARMC6, ARNT, ARPC3, ARPC4, ARPIN, ASB6, ASCC2, ASCC3, ASMTL, ASNS, ASPSCR1, ASS1, ATG16L1, ATG2B, ATG3, ATG5, ATG7, ATIC, ATP5F1A, ATP5F1B, ATP5PO, ATP6V1A, ATP6V1H, ATXN2, ATXN2L, AURKA, AURKB, AUTS2, AVEN, AVL9, BABAM2, BAG2, BAG3, BAG6, BAIAP2L1, BBS7, BCAR1, BCAS2, BCAS3, BCAT2, BCKDHA, BCKDHB, BCKDK, BCLAF1, BCOR, BCR, BICD2, BLOC1S1, BOD1L1, BOLA1, BPHL, BRAP, BRAT1, BRCA1, BRCC3, BRD2, BRD4, BRK1, BTAF1, BUB1, BUB3, BUD31, BYSL, C12orf57, C17orf75, C1QBP, C1orf35, C9orf78, CA2, CAB39, CACTIN, CAD, CALU, CAMK2D, CAMK2G, CAMKK1, CAMKK2, CAMSAP2, CAMSAP3, CAND1, CAND2, CANX, CAP1, CAP2, CAPN1, CAPNS1, CAPRIN1, CAPZA1, CAPZB, CARM1, CARS1, CARS2, CASK, CASKIN2, CASP2, CASP6, CASP7, CAT, CBL, CBLL1, CBR4, CBS, CCAR1, CCAR2, CCDC124, CCDC22, CCDC50, CCDC6, CCDC85C, CCDC93, CCNB1, CCNH, CCNK, CCNT1, CCT2, CCT3, CCT4, CCT5, CCT6A, CCT7, CCT8, CD2AP, CD2BP2, CDC20, CDC25C, CDC37, CDC45, CDC5L, CDC73, CDK1, CDK12, CDK2, CDK4, CDK5, CDK6, CDK7, CDK9, CDKN2A, CDT1, CDV3, CELF1, CELF2, CENPM, CEP170, CEP41, CEP55, CEP85, CERT1, CFAP20, CFAP298, CFAP36, CHD1L, CHD4, CHD8, CHEK1, CHEK2, CHERP, CHID1, CHORDC1, CHTF18, CHUK, CIAO1, CIAO2B, CIAO3, CIP2A, CIZ1, CKAP4, CKAP5, CKB, CKMT1A, CKS1B, CKS2, CLASP1, CLASP2, CLASRP, CLINT1, CLP1, CLPB, CLPX, CLSPN, CLTC, CLUH, CNDP2, CNN2, CNN3, CNOT1, CNOT10, CNOT2, CNOT3, CNOT4, CNOT9, CNPY2, COA4, COA7, COASY, COLGALT1, COMMD2, COMMD3, COMMD6, COMMD8, COMMD9, COPA, COPB1, COPB2, COPE, COPG1, COPG2, COPS2, COPS3, COPS4, COPS5, COPS6, COPS7A, COPS7B, COPS8, COPZ1, COQ8A, CORO1B, CORO1C, CORO7, COX4I1, COX5A, CPNE1, CPOX, CPSF1, CPSF2, CPSF3, CPSF4, CPSF6, CPSF7, CRAT, CRBN, CREG1, CRKL, CRLF3, CRTAP, CRTC1, CRTC2, CRTC3, CRYZ, CRYZL1, CS, CSDE1, CSE1L, CSK, CSNK1A1, CSNK1D, CSNK1E, CSNK2A2, CSNK2B, CSRP2, CSTB, CSTF1, CSTF2, CSTF2T, CSTF3, CTBP1, CTBP2, CTDP1, CTH, CTNNA1, CTNNB1, CTNNBL1, CTNND1, CTPS1, CTPS2, CTR9, CTSB, CTSC, CTSD, CTTN, CUL1, CUL2, CUL3, CUL4A, CUL4B, CUL7, CUTC, CWC22, CWC27, CWF19L2, CYFIP1, CYFIP2, CYLD, DACH1, DARS1, DARS2, DAZAP1, DBNL, DBR1, DCAF1, DCAF10, DCAF12, DCAF16, DCAF7, DCAF8, DCD, DCP1A, DCP1B, DCTN2, DCTN4, DCTPP1, DDB1, DDI2, DDX1, DDX17, DDX19A, DDX20, DDX21, DDX23, DDX39A, DDX39B, DDX41, DDX42, DDX46, DDX49, DDX5, DDX56, DDX59, DDX6, DENND4C, DENR, DERA, DGKZ, DHRS11, DHTKD1, DHX15, DHX16, DHX29, DHX30, DHX34, DHX36, DHX38, DHX40, DHX8, DHX9, DIAPH2, DIAPH3, DICER1, DIS3, DIS3L2, DKC1, DLD, DLG1, DLGAP5, DNAAF5, DNAJA1, DNAJA2, DNAJA3, DNAJB1, DNAJB11, DNAJC10, DNAJC3, DNASE2, DNM1L, DNM2, DNMT1, DNPEP, DOCK11, DOCK7, DPH7, DPP9, DPYSL2, DPYSL3, DPYSL4, DPYSL5, DRAP1, DRG1, DSP, DTNBP1, DUSP9, DVL2, DYNC1H1, DYNC1I2, DYNC2H1, DYNC2LI1, DYNLL1, DYRK1A, EARS2, ECHS1, ECPAS, EDC3, EDC4, EDF1, EEF1A2, EEF1B2, EEF1D, EEF1G, EEF2, EEF2K, EEFSEC, EFTUD2, EGLN1, EHD1, EHD4, EIF1, EIF2A, EIF2B2, EIF2B3, EIF2B4, EIF2B5, EIF2D, EIF2S1, EIF2S2, EIF3A, EIF3B, EIF3D, EIF3E, EIF3F, EIF3H, EIF3I, EIF3K, EIF3L, EIF4A1, EIF4A3, EIF4E, EIF4E2, EIF4ENIF1, EIF4G1, EIF4G2, EIF5, EIF5B, ELAC2, ELAVL1, ELL, ELMO2, ELOA, ELOB, ELOC, ELP1, ELP2, ELP3, ELP4, ELP5, EML4, ENAH, ENO1, EP300, EPB41, EPB41L2, EPB41L3, EPRS1, EPS15L1, EPS8, ERAL1, ERBIN, ERC1, ERCC1, ERCC2, ERCC6L, ERP44, ESPL1, ESYT1, ETF1, ETHE1, EWSR1, EXOC1, EXOSC1, EXOSC4, EXOSC5, EXOSC6, EXOSC7, EZR, F8A1, FAHD1, FAM114A2, FAM120B, FAM50A, FAM76A, FAM91A1, FANCD2, FANCI, FARSA, FARSB, FASN, FASTKD2, FASTKD4, FASTKD5, FAU, FBL, FBRS, FBRSL1, FBXL18, FBXL19, FECH, FERMT2, FHIT, FHL1, FHOD1, FIP1L1, FKBP10, FKBP14, FKBPL, FLAD1, FLII, FLNA, FLNB, FLNC, FMR1, FN3KRP, FNBP1, FNBP1L, FOXC1, FOXK1, FOXK2, FPGS, FRA10AC1, FSCN1, FSTL1, FTH1, FTL, FUBP1, FUBP3, FUS, FXR1, G3BP1, G3BP2, G6PD, GABARAPL2, GAK, GALK1, GANAB, GAPDH, GAPVD1, GART, GATAD2B, GATC, GBE1, GBF1, GCA, GCFC2, GCLC, GCN1, GEMIN5, GFER, GFM1, GFM2, GFPT1, GGA3, GGH, GGPS1, GIGYF2, GIPC1, GIT1, GIT2, GLA, GLCCI1, GLDC, GLRX3, GLS, GLUL, GMDS, GMPPA, GMPPB, GMPS, GNB1, GNE, GNL1, GNL3L, GNPDA1, GNPNAT1, GOPC, GPATCH4, GPATCH8, GPHN, GPI, GPKOW, GPS1, GPSM1, GRB10, GRB2, GRK2, GRN, GRPEL2, GRSF1, GSK3B, GSPT1, GSR, GSTK1, GTF2A1, GTF2E1, GTF2E2, GTF2F1, GTF2F2, GTF2H4, GTF2I, GTF3C2, GTF3C4, GTF3C5, GTPBP1, GTPBP10, GTPBP3, GTSF1, H4C1, HACL1, HADHA, HADHB, HARS2, HAUS5, HAUS6, HAUS8, HBS1L, HCFC1, HDAC1, HDAC6, HDDC2, HDDC3, HDHD3, HDHD5, HDLBP, HEATR3, HECTD1, HELB, HELLS, HELZ, HEXIM1, HGH1, HGS, HINT1, HIP1R, HK1, HK2, HLCS, HMBS, HMG20A, HMGB1, HMGB2, HMGCS1, HMMR, HNRNPA0, HNRNPA2B1, HNRNPA3, HNRNPD, HNRNPF, HNRNPH1, HNRNPH2, HNRNPH3, HNRNPK, HNRNPL, HNRNPLL, HNRNPM, HNRNPR, HNRNPU, HNRNPUL1, HOMER1, HOMER2, HOOK3, HOXA5, HPRT1, HSD17B4, HSD17B8, HSDL2, HSP90AA1, HSP90AB1, HSPA12A, HSPA4L, HSPA5, HSPA8, HSPA9, HSPD1, HSPE1, HSPH1, HTRA2, HTT, HUS1, HUWE1, IARS1, IBA57, ID4, IDE, IDH1, IDH2, IDH3A, IDH3B, IDH3G, IFT74, IGBP1, IGF2BP1, IGF2BP2, IGF2BP3, IGF2R, IK, IKBKB, ILF2, ILF3, ILK, IMPDH1, IMPDH2, INIP, INPP4A, INPPL1, INTS11, INTS13, INTS14, INTS3, INTS7, INTS9, IP6K1, IPO11, IPO13, IPO4, IPO5, IPO7, IPO8, IPO9, IQGAP1, IRAK1, IRF2BP1, IRF2BP2, IRF2BPL, IRF3, IRS4, ISOC2, ITCH, IVD, IVNS1ABP, IWS1, JMJD4, JMJD6, JUP, KARS1, KAT8, KATNA1, KATNB1, KCTD1, KCTD15, KDM1A, KDM1B, KDM3A, KDM3B, KEAP1, KGD4, KHDC4, KHDRBS1, KHSRP, KIF13B, KIF1A, KIF21A, KIF2A, KIF2C, KIF3A, KIF4A, KIF5B, KIF7, KIFBP, KIN, KLC1, KLC2, KLC4, KLHL9, KMT2A, KPNA2, KPNA3, KPNA4, KPNB1, KTI12, KYAT1, L3HYPDH, LACTB2, LANCL1, LANCL2, LARP1, LARP4B, LARS2, LATS1, LDB1, LDHA, LDHB, LENG1, LEO1, LGALSL, LGMN, LIMA1, LIMD1, LIMS1, LIN7C, LLGL1, LMNA, LMNB1, LONP1, LPP, LRBA, LRCH2, LRCH3, LRPAP1, LRPPRC, LRRC40, LRRC47, LRRC59, LRSAM1, LRWD1, LSG1, LSM1, LSM12, LSM14A, LSM3, LSM6, LTV1, LUC7L, LUC7L2, LUC7L3, LUZP1, LYRM4, MACF1, MADD, MAGI3, MALT1, MAML1, MAN2B1, MAP1S, MAP2K2, MAP3K2, MAP3K7, MAP4, MAP4K5, MAP7, MAP7D3, MAPK1, MAPK14, MAPK3, MAPKAPK2, MAPRE1, MAPRE2, MAPRE3, MAPT, MARS2, MAT2A, MAT2B, MATR3, MAX, MAZ, MCAT, MCCC2, MCM2, MCM3, MCM4, MCM5, MCM6, MCM7, MCMBP, MCRIP1, MCTS1, MDC1, MDH2, ME2, MEAK7, MED1, MED15, MED16, MED20, MED23, MEMO1, MEPCE, METTL1, METTL2B, METTL3, MFAP1, MICALL1, MID1, MID1IP1, MIEF1, MIER1, MINPP1, MIOS, MIPEP, MKI67, MKRN2, MLLT1, MLST8, MMS19, MMUT, MNAT1, MOCOS, MOCS3, MORC3, MPG, MPI, MPP1, MPP2, MPST, MRE11, MRI1, MRPL12, MRPL14, MRPL40, MRPL46, MRPL49, MRPS11, MRPS23, MRPS27, MRPS28, MRPS31, MRPS35, MRPS7, MRPS9, MSH2, MSH3, MSH6, MSTO1, MTA1, MTA2, MTAP, MTHFD1, MTHFD1L, MTHFD2, MTIF2, MTMR1, MTMR2, MTMR3, MTMR6, MTOR, MTREX, MTRR, MVK, MYCBP, MYDGF, MYH10, MYH9, MYL6, MYO1E, N4BP1, NAA10, NAA20, NAA25, NAA30, NAA35, NAA38, NAA40, NACC1, NADK, NADK2, NADSYN1, NAF1, NAGK, NAMPT, NANS, NAP1L1, NAP1L4, NARF, NARS1, NARS2, NCAPD2, NCAPD3, NCAPG, NCAPG2, NCAPH, NCBP1, NCBP2, NCBP3, NCK2, NCKAP1, NCKIPSD, NCOA1, NCOA2, NCOA5, NCOR1, NCOR2, NDC80, NDRG1, NDRG3, NDUFA6, NDUFA8, NDUFAF7, NDUFS3, NDUFS6, NDUFV2, NEDD1, NEDD4, NEFM, NEK7, NEK9, NELFA, NELFE, NEMF, NFKB1, NFS1, NFX1, NFYA, NGLY1, NHERF1, NHLRC2, NIBAN2, NIF3L1, NIPSNAP1, NIPSNAP2, NIPSNAP3A, NISCH, NIT1, NKRF, NLE1, NMD3, NME1, NME4, NME7, NMT1, NMT2, NOB1, NOC4L, NONO, NOP10, NOP14, NOP58, NOPCHAP1, NOSIP, NOTCH2, NPLOC4, NPM1, NRBP1, NRCAM, NRDE2, NRF1, NSF, NSFL1C, NSMCE1, NSMCE2, NSMCE3, NSMCE4A, NSUN2, NSUN4, NSUN5, NT5C, NT5C2, NT5DC1, NT5DC2, NT5DC3, NUBPL, NUCB1, NUCB2, NUCLEOLIN, NUDC, NUDCD1, NUDCD3, NUDT16, NUDT19, NUDT21, NUDT5, NUDT9, NUFIP2, NUMB, NUMBL, NUP107, NUP133, NUP153, NUP155, NUP188, NUP205, NUP214, NUP37, NUP43, NUP50, NUP54, NUP88, NUP93, NUP98, NUSAP1, NXF1, OAT, OBSL1, OCRL, OGFOD1, OGFR, OGT, ORC2, ORC3, ORC4, ORC5, OSBP, OSBPL11, OSBPL3, OSBPL6, OSBPL9, OSGEP, OTUD4, OTUD5, OTUD7B, OXSM, P3H1, P3H3, P4HA1, P4HB, PAAF1, PABIR1, PABPC1, PABPC4, PABPN1, PACSIN2, PACSIN3, PAF1, PAFAH1B1, PAFAH1B2, PAFAH1B3, PAICS, PAK2, PAK4, PALD1, PALLD, PALS1, PAN3, PANK4, PAPOLA, PAPOLG, PAPSS1, PAPSS2, PARD3, PARD6B, PARG, PARP1, PARS2, PARVB, PATL1, PAXBP1, PBDC1, PBX2, PC, PCBD1, PCBP1, PCBP2, PCF11, PCID2, PCIF1, PCK2, PCMT1, PCNA, PCNP, PCYT2, PDAP1, PDCD2L, PDCD6IP, PDE12, PDE4DIP, PDHA1, PDHB, PDHX, PDIA3, PDIA4, PDIA5, PDIA6, PDK1, PDK3, PDLIM1, PDLIM5, PDLIM7, PDP1, PDS5A, PDS5B, PDSS2, PDXP, PDZD11, PELO, PEPD, PES1, PFAS, PFKFB3, PFKL, PFKM, PFKP, PGD, PGM3, PGRMC1, PHAX, PHB1, PHB2, PHF3, PHF5A, PHF6, PHGDH, PHKA1, PHKG2, PI4KA, PI4KB, PIAS1, PIH1D1, PIK3C2A, PIK3C3, PIK3R4, PIP4K2A, PIP4K2B, PIP4K2C, PITHD1, PITRM1, PJA2, PKM, PLCB3, PLCG1, PLD3, PLEC, PLEKHA5, PLK1, PLOD1, PLOD2, PLOD3, PLPBP, PLRG1, PLS3, PM20D2, PMPCA, PMPCB, PNISR, PNN, PNP, PNPO, PNPT1, POFUT1, POGLUT2, POLA1, POLA2, POLD1, POLD2, POLD3, POLDIP2, POLDIP3, POLE, POLE2, POLE3, POLR1A, POLR1C, POLR1F, POLR2A, POLR2B, POLR2C, POLR2I, POLR2L, POLR3C, POLR3F, POP1, POP7, PPA1, PPA2, PPAT, PPFIA1, PPIB, PPIH, PPIL2, PPIL4, PPIP5K2, PPM1A, PPM1B, PPM1F, PPM1G, PPP1CA, PPP1CB, PPP1R10, PPP1R13L, PPP1R8, PPP2CA, PPP2R1A, PPP2R2A, PPP2R5C, PPP3CA, PPP6C, PPP6R1, PPP6R3, PPT1, PQBP1, PRCP, PRDX1, PRDX2, PRDX3, PRDX4, PRIM1, PRIM2, PRKAA1, PRKAA2, PRKAB1, PRKAG1, PRKAR2A, PRKCI, PRKCSH, PRMT1, PRMT3, PRMT5, PRMT7, PRPF18, PRPF19, PRPF38A, PRPF38B, PRPF39, PRPF4, PRPF40A, PRPF6, PRPF8, PRPS1, PRPS2, PRPSAP1, PRPSAP2, PRRC2A, PRRC2B, PRRC2C, PRUNE1, PSAP, PSMA1, PSMA2, PSMA3, PSMA5, PSMA6, PSMC1, PSMC2, PSMC3, PSMC4, PSMC5, PSMC6, PSMD1, PSMD10, PSMD11, PSMD12, PSMD13, PSMD14, PSMD2, PSMD3, PSMD4, PSMD6, PSMD7, PSMD9, PSME3, PSMF1, PSPC1, PSPH, PTBP1, PTBP2, PTBP3, PTCD3, PTK2, PTK7, PTPN1, PTPN11, PTPN13, PTPN2, PTPN23, PTPN9, PTPRF, PUF60, PUM1, PUM2, PUS1, PUS7L, PXK, PYCR1, PYCR2, PYCR3, PYGB, PYGL, QKI, QRICH1, QTRT2, R3HDM1, RAB21, RAB3GAP1, RAB3GAP2, RABEPK, RACK1, RAD18, RAD21, RAD51C, RAD54L2, RADX, RAE1, RAF1, RAMAC, RAN, RANBP1, RANBP2, RANBP3, RANGAP1, RAPGEF6, RAPH1, RARS1, RAVER1, RAVER2, RB1, RBBP4, RBBP6, RBBP7, RBM10, RBM12, RBM12B, RBM14, RBM15, RBM15B, RBM17, RBM22, RBM25, RBM26, RBM27, RBM3, RBM33, RBM39, RBM4, RBM4B, RBM5, RBM6, RBM7, RBSN, RCC1, RCC2, RCN1, RCN2, RDX, REL, RELA, RELCH, REPIN1, REPS1, RFC2, RFC3, RFC4, RFC5, RFK, RIC8A, RILPL1, RIMOC1, RING1, RIOK1, RIOK2, RIOX2, RIPK1, RIPOR1, RNASET2, RNF10, RNF126, RNF138, RNF181, RNF2, RNF20, RNF214, RNF25, RNF40, RNGTT, RNMT, RNPEP, RNPS1, RO60, ROBO1, ROCK1, RPA1, RPA2, RPA3, RPAP1, RPAP2, RPAP3, RPIA, RPL10, RPL10A, RPL11, RPL12, RPL13, RPL14, RPL15, RPL17, RPL18, RPL18A, RPL22, RPL23, RPL23A, RPL24, RPL27, RPL27A, RPL29, RPL3, RPL30, RPL31, RPL32, RPL36, RPL38, RPL4, RPL5, RPL6, RPL7, RPL7A, RPL8, RPL9, RPLP2, RPN1, RPP25L, RPP30, RPP40, RPRD1A, RPRD1B, RPRD2, RPS10, RPS11, RPS12, RPS13, RPS14, RPS15A, RPS16, RPS17, RPS18, RPS19, RPS2, RPS20, RPS21, RPS23, RPS25, RPS26, RPS27, RPS3, RPS3A, RPS4X, RPS5, RPS6, RPS6KA1, RPS6KA3, RPS6KA5, RPS6KB1, RPS7, RPS8, RPS9, RPSA, RPTOR, RPUSD2, RPUSD3, RRM1, RRP12, RSRC2, RSU1, RTCB, RTF1, RTF2, RTRAF, RUFY1, RUVBL1, RUVBL2, RXRB, SAAL1, SAC3D1, SAFB, SALL2, SAMHD1, SAP30BP, SAR1A, SAR1B, SARS2, SART1, SASS6, SBF1, SBNO1, SCAF11, SCAF4, SCAF8, SCLY, SCML2, SCRIB, SCYL1, SDE2, SDF2L1, SDF4, SDHA, SDHB, SEC13, SEC16A, SEC23A, SEC23B, SEC23IP, SEC24A, SEC24B, SEC24C, SEC24D, SEC31A, SEH1L, SERBP1, SERPINH1, SESN1, SETD7, SETDB1, SETMAR, SF1, SF3A1, SF3A2, SF3A3, SF3B1, SF3B2, SF3B3, SF3B5, SF3B6, SFPQ, SFSWAP, SGF29, SGK3, SGSH, SHMT1, SHMT2, SHOC2, SHPK, SHTN1, SIN3A, SIX4, SKA3, SKIC2, SKIC3, SKIC8, SKP1, SKP2, SLC12A2, SLC25A5, SLC4A2, SLIRP, SLK, SLTM, SLX9, SMAD2, SMAD4, SMAD5, SMARCA4, SMARCA5, SMARCAL1, SMARCB1, SMARCC1, SMARCE1, SMC1A, SMC2, SMC3, SMC4, SMC5, SMC6, SMG1, SMG5, SMG8, SMG9, SMU1, SNAP29, SNAPIN, SND1, SNF8, SNIP1, SNRNP200, SNRNP40, SNRNP70, SNRPA, SNRPA1, SNRPC, SNRPD1, SNRPD2, SNRPD3, SNRPE, SNTB2, SNU13, SNUPN, SNW1, SNX18, SNX27, SORD, SOS1, SPAG9, SPART, SPAST, SPC24, SPC25, SPDL1, SPEN, SPIN1, SPTAN1, SPTBN1, SREK1, SRGAP2, SRP14, SRP19, SRP54, SRP68, SRP72, SRP9, SRPK1, SRRM1, SRRM2, SRRT, SRSF1, SRSF10, SRSF11, SRSF2, SRSF3, SRSF6, SRSF7, SRSF9, SSB, SSBP1, SSRP1, STAG2, STAM, STAM2, STARD7, STAT1, STAT3, STAU1, STIP1, STK25, STK38, STRAP, STRN4, STUB1, STXBP1, STXBP2, SUB1, SUCLA2, SUCLG1, SUGP1, SUPT4H1, SUPT5H, SUPT6H, SUPV3L1, SUZ12, SWAP70, SYMPK, SYNCRIP, SYNJ2, TAB1, TAB2, TACC3, TACO1, TAF15, TAF7, TAF8, TANC1, TANGO6, TAOK1, TARBP1, TARDBP, TARS2, TBC1D15, TBC1D22A, TBC1D4, TBC1D5, TBCD, TBCE, TBK1, TBL1XR1, TBL3, TBPL1, TCAF1, TCERG1, TCF20, TCF25, TCP1, TDRD7, TELO2, TEPSIN, TFAP4, TFB2M, TFCP2, TFIP11, TFRC, TGS1, THADA, THAP11, THOC2, THOC3, THOC5, THOC6, THOP1, THRAP3, THUMPD3, TIAL1, TIMCC, TIMELESS, TIMM13, TIPRL, TJAP1, TJP1, TJP2, TKT, TLE1, TLE3, TLE4, TLK2, TLN1, TMA16, TMEM102, TMOD3, TMPO, TNIK, TNIP1, TNPO1, TNPO2, TNPO3, TNRC6B, TOE1, TOLLIP, TOMM34, TOP3B, TOPBP1, TOX4, TP53, TP53BP2, TP53RK, TPP1, TPP2, TPR, TPX2, TRA2A, TRA2B, TRAF2, TRAF6, TRAP1, TRIM24, TRIM25, TRIM28, TRIM33, TRIP10, TRIP12, TRIP4, TRIP6, TRIT1, TRMT10A, TRMT10C, TRMT11, TRMT112, TRMT2A, TRMT6, TRMT61A, TRMT61B, TRMU, TRNAU1AP, TRNT1, TRPT1, TSC2, TSEN2, TSEN34, TSEN54, TSG101, TSLIG2, TSLIG3A, TSLIG3B, TSLIG3C, TSN, TSNAX, TSR1, TSSC4, TTC1, TTC28, TTC4, TTC9C, TTF2, TTI2, TTLL12, TUBA1C, TUBB, TUBB2A, TUBB2B, TUBB4A, TUBB4B, TUBB6, TUBB8, TUBGCP2, TUBGCP3, TUFM, TUT4, TWF1, TWF2, TXLNA, TXLNG, TXNDC12, TXNDC5, TXNDC9, TXNRD2, TYSND1, TYW3, U2AF1, U2AF2, U2SURP, UBA1, UBA6, UBAP1, UBAP2, UBAP2L, UBE2O, UBE2T, UBE2Z, UBE4A, UBL5, UBR2, UBXN7, UCHL3, UCHL5, UCK1, UCK2, UCKL1, UFD1, UGDH, UGGT1, UGP2, UNC119B, UNC45A, UNG, UNK, UPF1, UPF2, UPF3B, UQCRC1, UQCRC2, UQCRH, URGCP, UROD, USO1, USP10, USP11, USP15, USP16, USP19, USP22, USP24, USP28, USP38, USP39, USP4, USP47, USP48, USP7, USP8, USP9X, UTP25, UTRN, VARS1, VARS2, VAV2, VCP, VCPIP1, VDAC1, VDAC2, VGLL4, VIM, VPS11, VPS16, VPS25, VPS26A, VPS26B, VPS29, VPS33A, VPS35, VPS36, VPS45, VPS4A, VPS51, VPS52, VWA8, WAC, WAPL, WARS1, WARS2, WASF1, WASF2, WASHC5, WASL, WBP11, WDHD1, WDR1, WDR18, WDR33, WDR4, WDR44, WDR45B, WDR47, WDR48, WDR5, WDR6, WDR70, WDR77, WDR82, WIPF2, WRAP53, WRNIP1, WTAP, XPNPEP1, XPO1, XPO4, XPO5, XPO6, XPO7, XRCC3, XRCC5, XRCC6, XRN1, XRN2, XYLB, YAE1, YAP1, YARS1, YARS2, YBX1, YLPM1, YTHDC2, YTHDF1, YTHDF2, YTHDF3, YWHAE, YWHAG, YWHAZ, YY1, ZC3H14, ZC3H15, ZC3H4, ZC3H7A, ZC3HAV1, ZC3HAV1L, ZGPAT, ZHX2, ZHX3, ZMIZ1, ZMIZ2, ZNF143, ZNF207, ZNF24, ZNF318, ZNF503, ZNF598, ZNF638, ZNF703, ZNF787, ZNHIT2, ZPR1, ZW10, ZWILCH, ZYX
Column: 41557_2025_1915_MOESM3_ESM.xlsx-5-Unnamed_20

Genes (148): ACOT8, ACTR2, ACTR3, AGAP1, AP2S1, ATG16L1, BCAR1, BRD2, BUB1, CALR, CAMSAP2, CCDC50, CD2BP2, CDC20, CDC25C, CDC5L, CDT1, CENPM, CFAP20, CKB, CLASRP, CLINT1, CLSPN, CNOT2, COPE, CWC22, CWC27, DDX23, DDX41, DHRS11, DHX30, DLG3, DNAJC3, DYNC1H1, DYNC2LI1, DYRK1A, EPS8, EXOC1, EXOSC5, FAM114A2, GFER, GNPNAT1, GPATCH4, GPATCH8, GTF2A1, GTF3C2, HAUS6, HAUS8, HMMR, HSPA9, IMPDH1, INTS11, KATNB1, KDM1B, LRSAM1, LSM1, LTV1, MED16, MPST, MRPL40, MRPS28, MRPS7, MSH6, MTIF2, MVK, NAA40, NARS1, NDUFA5, NFYA, NHLRC2, NMT2, NOP14, NRBP1, NSF, NSMCE1, PABPN1, PAFAH1B1, PDSS1, PDSS2, PIK3C3, PMPCA, PNISR, PNN, PPA1, PPIL3, PRKAG1, PRPF40A, PRPF6, PRUNE1, PTPN13, PTPN23, PUM2, RBM12B, RBM25, RBM39, RCC2, RFC2, RNF126, RNPS1, RPA1, RPL14, RPL21, RPLP1, RPS28, RPTOR, SAC3D1, SAP30BP, SART1, SCAF11, SETDB1, SFSWAP, SGK3, SKIC2, SKIC3, SLC12A2, SLC3A2, SMARCA4, SMC5, SNIP1, SORD, SREK1, SRPK1, SRRM1, STAG2, SUB1, TDP1, TGS1, THOC6, TIMM13, TIMM9, TLE1, TRA2B, TRMT10A, TRMT10C, TRMT61B, TRNT1, TSG101, TSNAX, TYSND1, UBE4A, UCK1, UCK2, UNC45A, UNK, UPF3B, UROD, VWA8, WDR45B
Column: 41557_2025_1915_MOESM3_ESM.xlsx-6-Unnamed_2

Paper: PMC12580328 (part 3 of 3)
